Paper: PMC6787456
Source: Rummagene, which extracts columns of genes from supplementary tables. Genes are given as human symbols even where the study used another organism, and not in the table's order.

Column: JCMM-23-6622-s001.docx-0-Gene
Caption: the relative mRNA level. The primer sequences for quantitative RT‐PCR are provided in Table **S1**  Click here for additional data file
Genes (6): LDHA PDP1 PFKM PKM SLC2A1 SLC2A4
